Paper: PMC8693622
Source: Rummagene, which extracts columns of genes from supplementary tables. Genes are given as human symbols even where the study used another organism, and not in the table's order.

Column: mmc8.xlsx-S7_Pathogenic_disease_variants-Unnamed_3; mmc8.xlsx-S7_Pathogenic_disease_variants-Unnamed_81
Caption: related to Figures 3B and S4B, Table S6. Ancestry analysis, related to Figure 1, **Table S7. Pathogenic disease variants, related to Figures 1 and 3A, and Tables S1 and S2**  Table S7. Pathogenic disease variants, related to Figures 1 and 3A, and Tables S1 and S2
Genes (34): MCOLN1 BTD SMN1 ATRX MEFV HBB GBA1 CYP21A2 PMM2 SACS MAN2B1 DLD GALC SLC22A5 GBE1 SGCA LIPA CPT2 GJB2 CFTR G6PC1 HSD17B4 GAA MPL USH2A NPHS2 SLC4A11 PEX7 CYBA AGXT CBS MMACHC ACSF3 IDUA

Column: mmc8.xlsx-S7_Pathogenic_disease_variants-Unnamed_82
Genes (31): SLC4A11 IDUA NPHS2 PEX7 ATRX DLD BTD MMACHC CPT2 MPL MEFV ACSF3 HBB GALC HSD17B4 PMM2 MAN2B1 GBA1 SMN1 CYP21A2 USH2A SACS AGXT LIPA CFTR GJB2 CBS SLC22A5 GBE1 SGCA CYBA
